Source: Rummagene, which extracts columns of genes from supplementary tables. Genes are given as human symbols even where the study used another organism, and not in the table's order.

Genes (7): AGT, VHL, ABCB1, SLC2A1, KDR, MMP9, TNF
Column: v1.xml-Table_3-Discovery_cohort

Paper: PMC3769687
